Source: Rummagene, which extracts columns of genes from supplementary tables. Genes are given as human symbols even where the study used another organism, and not in the table's order.

Genes (6): CCN1, CCN2, GAPDH, MYL9, PRPF19, YAP1
Column: 41419_2023_5776_MOESM10_ESM.docx-0-Gene
Caption: was used as an endogenous control. The primer used is shown in Supplementary Table **S2**  Supplementary Table S2

Paper: PMC10082770
